Gene lists read by software from the paper's tables and supplementary files (Rummagene). Names were converted to human gene symbols, whatever the organism studied; row order is not kept.

Genes (1834): ID2, NPR3, HILPDA, IRX2, GASK1B, ATF3, AQP9, VSNL1, CNFN, IGFL2, TTN, AURKA, DUSP1, COL11A1, ADAMTS4, CYSLTR2, HEY1, LBH, HLA-DRA, ADAMTS5, CXCL11, CTSK, CLSTN2, FAM107A, UBE2T, TP53AIP1, GIMAP7, TVP23A, CCL2, ADAMDEC1, AKR1C2, KCNE4, ASPM, LAMB1, CTSS, MASP1, EGR2, SLC7A2, LPAR1, TMEM100, CD4, SLN, CNKSR3, ACTG2, FSTL1, SLC40A1, CD8B, SLAMF8, SLC28A3, BDKRB2, GSN, ENTPD1, KRT14, SLIT2, ABL2, CFI, PCDH12, CLEC9A, LRP1, MXRA8, DAPP1, CRISPLD2, VGLL3, FOLR2, TLR4, NCKAP1L, IFIT2, C1QA, GEM, CCDC88A, HES5, BASP1, TNFSF10, CDCA2, SIGLEC6, IL13RA2, KLK8, MMP1, GADD45A, JCAD, MFAP2, ZNF683, CDK2, PLD4, THBS1, S100A9, CSF3R, PELI1, CCR1, COL13A1, MMP9, FOSB, GAPDH, TMEM176B, SERPINB4, H1-3, LAYN, GNA15, FAM20C, GIMAP6, ATAD2, RASGEF1B, ADM, PCLO, MDK, EDNRB, COL17A1, RARRES1, S100A13, STEAP2, CD9, NPTX2, PPIF, SLC45A2, HSPA1A, SEMA5B, EPSTI1, LAIR1, IGFBP4, ZNF503, F3, LYPD3, HDC, CH25H, SLC16A3, MS4A1, VGF, ARHGDIB, LAMP3, ARHGAP29, PTGFR, IVL, FBP1, NKG7, GADD45G, TSPAN7, LSP1, FIBIN, LY86, BICC1, CREB3L1, CCN5, SERPINB5, ADIRF, HMMR, THBS2, CXCL6, CEBPD, EGLN3, CXCL5, SLIT3, LTF, CD40LG, PDGFRA, MT1E, GAPDHS, SOX10, NRP1, ADAM12, CTSZ, HLA-DRB1, NOTCH4, SERPINB7, SIGLEC1, PCSK5, CFD, NET1, PYCARD, STC2, OLFML2A, ETV7, DDR2, CD84, DES, MT1A, FPR1, FMO1, CSF3, COL10A1, LGMN, FCGR3A, FABP5, CDH13, NT5E, HRK, TBX2, KIT, ALDH1A1, KLRC3, CMA1, NQO1, AKR1C1, MAP3K7CL, LRATD1, BANK1, CD74, RNASET2, ADCYAP1, DLC1, RCAN2, IL3RA, ANGPT2, NFKB1, IQGAP2, TK1, FHL1, ACKR3, APOLD1, FCRLA, GRN, ADAMTS9, LIFR, IL32, TREM2, IFITM1, CMKLR1, CREM, GNG8, KLF4, CD300LG, IGFBP2, SLURP1, FLT3, CCNB1, IL11, PLA2G2A, LURAP1L, PROX1, C1orf162, GZMK, EGFR, FAT4, CKS2, SOX17, HES2, XCL1, HMOX1, GJB2, SDS, APLN, PRND, KIF14, BIRC3, EDN1, PLCB1, WNT2, ITGA4, CHI3L1, MAP1B, THSD7A, CHL1, TNFSF15, AOC1, H3C7, CLDN10, PLEKHG1, LGI4, SPOCK2, MT1G, F5, CYP7B1, EGFL7, LTBP1, SOSTDC1, TNFAIP8, LRRC25, BCAT1, DSE, GABRB2, COL15A1, MATN2, HSPB3, DNER, FHL5, SEMA5A, HLA-DOA, LGALS3, C12orf75, GLIPR2, ALCAM, ELF3, TNFSF4, EPAS1, H4C3, VSIG4, HJURP, MECOM, IL24, HEG1, PLAU, PIM1, CD24, DNAJA4, ALDH2, GLRX, COXFA4L2, CCND1, SPTBN1, CITED1, PLIN2, MRGPRF, RHOD, SERPINB13, CGNL1, EMP2, NDRG1, HCAR3, SERPINE1, PRDM1, UBD, TNFRSF6B, ECE1, GLYATL2, SCRG1, HLA-DMA, NR4A2, KIR2DL4, SERPINI1, CCN1, CXCL14, H2AC6, MFSD12, KLK11, STAC2, ADAMTS12, GNG11, COL3A1, ITGA11, TNXB, ANXA1, ACTA2, SLC11A1, DOCK9, AVPR1A, COL4A2, SDC4, SLCO2B1, CCNA2, CTSB, TAGAP, MX1, FN1, KPNA2, HCLS1, SOD3, LOX, RNF144B, PRG2, IL7R, SLC8A1, SPHK1, TPSD1, NSG1, FBLN2, OSMR, MAMDC2, FAM162B, FTH1, TACR1, EMP1, PLOD2, LTA, LRRC32, PIK3AP1, FSTL3, FOS, CTHRC1, SLPI, NMB, NUPR1, DCT, BCL6B, H1-0, TM4SF18, S100A3, SULF1, UNC5B, SPP1, WDFY4, COL6A3, JAML, YPEL2, H2AC11, AQP1, NID1, RARRES2, TWIST2, TSPAN10, ANTXR1, GPR4, SPINK2, RND1, TM4SF19, CPVL, RRAD, SUSD2, MSR1, S100A14, S100A1, SPINT1, TNFAIP3, CARD16, S100A12, FGD5, PCOLCE, MARCKS, MMP10, CRIM1, ALPK2, LCN2, HELLS, KRT6C, LAG3, OSM, FCGBP, SERPINB2, OLR1, CCL11, HSPA6, RAB27B, SPTSSB, BMP2, SELENOP, ALPL, LCP1, CEACAM4, KLF6, FCER1A, KNL1, PLD3, PLN, PLAUR, CSF2, MYOCD, LILRB5, PAPSS2, ZCCHC12, GZMH, ADA2, C2, NRARP, RAB11FIP1, STEAP1, CXCL9, PDE4B, ZNF385D, APOE, GDF10, IL6, PDE4DIP, CCL3L1, ASPN, NEFL, RCAN1, CLDN3, TAGLN, SGK1, VEGFA, HLA-DQB2, TNFSF9, CPA3, HMGB2, COTL1, BCAN, STXBP1, EDIL3, GPIHBP1, CD82, VWF, FBLIM1, CSTA, DNASE1L3, TNFAIP2, ANXA3, CD177, SPRR2D, HYAL2, SERPING1, SOCS3, C1S, KRT7, H2AC20, RSAD2, PLVAP, DUSP10, CDH11, IL33, ASS1, TNIP3, CRTAM, LPL, HAVCR2, ABCA8, RCN1, PKP3, ENHO, TNC, SSUH2, TNFRSF12A, CD70, NCOA7, PKMYT1, LHFPL6, CNN1, RND3, AKAP12, CCNB2, EMILIN2, AKR1B10, MT1H, HSPH1, LGALS2, STEAP4, H1-4, FCN1, TPD52L1, MEDAG, PMP22, SPINK5, PRF1, IRF1, ADH1B, TIMP3, GBP4, PDE5A, TMEM132B, BTNL9, CD3D, RAB20, BAALC, RHOU, LGALS1, HSPA5, EBF1, TMPO, ID3, HTRA1, OMD, PDGFRB, CD2, PID1, GPR15LG, LRRN3, NAMPT, PLEK, ENPEP, ADRA2A, OGN, LYN, PPIC, LAMB3, MKI67, CD34, DEPDC1, COL27A1, CCL7, ARL15, ARL5B, AP1S2, LGALS7B, SYNPO, STX11, ANKRD37, TCIM, KRT86, DSP, CD1B, TYRP1, GPR183, TENT5A, H3C8, TSC22D1, CA2, SAA2, NFKBIZ, TSPAN18, CCN4, PLTP, ALOX5, KLRC1, H1-2, CHRDL1, SYNGR2, CALML3, IGLON5, ITGBL1, HES1, LCP2, RAMP1, RGS16, FBXO32, SPARCL1, LYPD1, NPW, CSF1R, FCGRT, WFDC2, ISLR, ECM2, ZFAND2A, TMEM176A, SMC4, PLPPR4, SLA, KIF20B, ICAM4, FAM111B, PXDN, SHANK3, PLS3, CPXM1, BHLHE41, PROC, TNFRSF11B, DDIT4, PTPRZ1, RASL11A, IGSF6, ID1, XIRP1, SEMA3C, TTR, PTGER4, DSG1, HLA-DQB1, PTGS1, GGT5, PIK3R3, P2RY6, TGM2, INHBB, THBD, FTL, HSPB6, LAIR2, CCDC80, COL5A1, MATK, EMILIN1, CLDN1, MS4A7, NRN1, XCL2, H3C4, FPR3, P2RY14, MS4A6A, MS4A2, MYBL2, COL18A1, FBLN1, F13A1, GLUL, PKHD1L1, NBL1, CTLA4, E2F1, CDC20, LIMCH1, CASQ2, C1QTNF1, ALOX5AP, SCG2, GLT8D2, SNCG, TNFSF13, LY6D, ECRG4, SOX7, FCGR2A, SFN, NR4A3, BATF, CLEC7A, GABRD, EFNA1, EDNRA, CKAP2, MYOM2, FNDC1, CDA, PLAC9, F2R, TRIB1, SERPINB9, ANGPTL4, CEP55, PRPH, SLC24A5, ICOS, LAD1, CDH1, AREG, TSPAN13, KLF2, MCEMP1, SERPINH1, PADI2, CD8A, LAMA4, CD1A, TMEM119, GBP1, MAD2L1, TCL1A, FAM107B, S1PR3, SYT1, SEMA6A, HAS1, SERPINE2, IFIH1, TNFRSF13C, H1-1, APLNR, DPT, RUNX1, HCST, PERP, JUP, DKK2, CCN3, CITED2, CXCL16, PRAME, S100A7, ALDH1A3, BIRC5, CAPN3, H2AZ1, STC1, PNOC, S100A16, ADAM15, TNFRSF4, TNFRSF10D, BEX1, SCGB2A2, AURKB, JCHAIN, AQP3, NEFM, CEBPB, GNG4, GJB6, PRRX1, PDLIM4, ARHGAP18, SELE, ADRB2, POU2AF1, CTSD, TROAP, CALHM6, IDO1, IL10RA, LIPA, FRMD6, COL8A1, PDLIM1, CXCR3, SRPX, ADGRF5, FOSL1, OASL, COL7A1, FSCN1, PTX3, TOX2, MFAP4, PTGDS, MFGE8, PNP, SLC7A11, STK17B, RGS4, OVOL1, CD69, HPGD, TNFRSF13B, NPNT, HAMP, CYBB, CA12, MMP12, FLT1, DKK3, NTM, CYP1B1, KYNU, PLPP1, CFP, CLEC3B, PSAP, PKP2, TGFBI, GAS6, C5orf46, LILRA5, PLA2R1, CXCL12, S100A2, SFRP4, SLC18A2, PHACTR1, MAP3K8, COX4I2, CENPE, PREX2, PODN, ABCA1, HECW2, FGFR1, MYLK, SHD, L1CAM, GPR143, LTC4S, CCL4, IL1RN, CRLF1, LST1, SUCNR1, MMRN2, ZNF750, CST6, FXYD2, ANPEP, STOM, PRCP, KRT81, PCSK2, MIA, DIAPH3, RNF152, MYCT1, NCOR2, EGR1, MT1M, MXD1, FMOD, PRKG1, DUSP4, MYC, MGST1, WARS1, TLR2, SLAMF9, KCNJ8, PHGDH, ACTN1, MS4A4A, FMO2, ATF5, GREM1, GK, ARL4C, POU2F2, TNFRSF17, SMOC2, CD80, MLANA, RGS13, RRM2, CSRP2, TOP2A, IL1B, CRIP2, IL17A, DYSF, POSTN, TLL1, SAMSN1, KRT16, CHI3L2, FCGR2B, FCRL5, TIGIT, SPRR2A, F2RL2, COL1A2, NR4A1, CYP26B1, CD7, CCBE1, CD93, MARCKSL1, JAG2, IER3, CRYAB, EGR3, PMP2, G0S2, EFEMP1, NFKBID, MNDA, SPRR2E, LAMA2, CD40, LBP, TMEM178A, GAS1, CCL23, CDH19, PODXL, ACSL1, PAMR1, RASL12, CYRIA, C3, NEURL1B, ZNF331, CXCL3, PTGS2, ANGPTL2, DCD, TFPI, ATP13A3, FGFBP1, COL4A4, NFIB, TMEM213, PFKFB4, FFAR2, IGSF21, CCN2, LGALSL, APOC1, TMEM158, TIMP1, HSPA1B, CXCL13, PDGFB, CENPF, ANO1, GPX2, PILRA, MMP19, OGFRL1, AOX1, RASSF6, FGL2, GLA, STAT1, ADAMTS1, CD86, CLEC2B, DNAAF1, GABRP, KCNJ2, TSC22D3, INSR, CD3E, SEMA3F, PFKFB3, CTSW, GZMM, CRTAC1, LCN6, CORIN, VSTM4, CXADR, GPR157, NLRP3, ERG, BCL11A, RIPK2, SLCO2A1, GDF6, SOCS1, HSPB1, SERPINA3, C1QC, CD68, PTHLH, ANO3, CDCA5, HSPA2, MMP23B, IFI6, ITGA8, HTRA3, TUBB3, SGO1, BCAM, BRCA2, TUBA4A, MGP, IGFL1, CCR6, SPI1, PDGFA, FCGR1A, COLEC12, FOXM1, FRZB, KRTAP19-1, CAPNS2, SLC15A3, CAVIN1, TYROBP, SPNS2, AXL, CFB, SNAI1, GPR65, CYBA, HS3ST2, CCL5, MCAM, ANLN, KLF5, GUCY1A2, RGS5, SERPINA1, ESCO2, RCN3, MDM2, CD248, F2RL3, JAG1, HBEGF, ITGA1, THEMIS2, IFIT3, EZR, PAGE5, RNASE6, SAMHD1, KRTDAP, C3AR1, EMCN, PPBP, COMP, IER2, SBSN, CXCL8, MYL9, ALDH3A1, LMO2, S100A8, IFITM3, TYMS, SDC2, PTCRA, LYVE1, ICAM1, COL5A3, TSHZ2, MMP11, CITED4, IL1R2, DNAJC5B, CFH, A2M, GATA2, CRYBG3, NEK2, CORO1A, MET, GADD45B, CD48, PI15, ZFP36, DSEL, CSF2RA, ZEB1, ANGPTL1, NEBL, GZMA, OTUD1, KIF20A, NLGN4X, TUBA1B, MT3, CD14, RETN, CTNNAL1, TINAGL1, CLCA2, ADAP2, TREM1, CLSPN, CTSL, OTOA, GAPT, PI3, TFCP2L1, KRT5, KLRD1, S100A4, ANGPT1, CDKN1A, CCL8, RTKN2, DIO2, DUSP6, CDCA8, BMP8A, IFI30, SPON2, ADGRL3, CCL22, CD27, FAP, VCAN, DUSP5, SGIP1, RERG, IL17F, FOXP3, FGF5, TNF, PTPRE, PLP1, PRC1, TMEM40, RERGL, UBE2C, SYT8, ACSL4, RAB25, NNMT, IFNG, FAM110D, CD36, EGFL6, COX7A1, CALML5, SACK1D, C5AR2, CD37, BAMBI, SCGB1D2, ECSCR, PACSIN1, TM4SF1, CD207, UACA, FOXQ1, PMCH, CD163, BST2, LMOD1, MCTP1, CCL14, NEXN, TYMP, IL33R, IL10, ITGAM, GAL, APOC2, ESAM, H1-5, APCDD1, P2RY13, CCL19, RHCG, CNN3, TUBB2B, S100A11, CCRL2, NMU, FCER1G, SPRY2, ADM5, SEMA3A, CADM1, C1R, S1PR1, TACSTD2, FST, CSTB, LOXL2, HOPX, KLRC2, KRT19, IER5L, SOX18, SCN3A, PRSS12, NGFR, FAM20A, PRSS3, C7, NR2F2, SOX9, CLEC10A, RAB32, MFAP5, CCL17, PHLDA2, CCL18, HLA-DPA1, PLXNC1, VWA1, SPINT2, TDO2, ACTB, PTAFR, TIE1, FDCSP, OAS1, SORBS2, EHF, HLA-DQA2, CA4, CX3CL1, CLEC4C, KRT10, APOD, CCL4L2, KIFC1, NCCRP1, HGF, SNX10, DEFB1, FCN3, JDP2, STAB2, CD1C, TFAP2A, RGS3, LILRB4, PALMD, NES, CD52, CPM, RORA, IL18, BMPR2, VCAM1, PMEL, AZGP1, CYB5D2, ACP5, ITGB2, UCP2, TPM2, PLK1, GPNMB, SPOCK1, GNLY, KRT23, GBP5, MITF, ELK3, NREP, DOC2B, RBM47, LGALS7, CYSRT1, HIGD1B, CHN1, BHLHE40, NTRK2, LUM, ATP6V0A4, PLA2G7, CCDC102B, PHLDA1, MUCL1, FBN1, CDH8, STMN2, CDK1, MXRA5, COL14A1, FBLN5, MPZL2, EHD2, RGCC, CCDC68, GIMAP4, TPM4, MRC1, AEBP1, SPARC, MAP1A, ITGB4, ACKR1, QPCT, SULF2, CKAP2L, CLU, PTGER3, CSF1, H2AC16, KCNMA1, CD63, PPP1R14B, TRPC6, FOXS1, RSPO3, SFRP1, PLXDC2, SLC12A2, PTTG1, ENPP2, CAPG, LTBP2, SELENOM, FABP4, SMPD3, GCNT2, ANK2, IL2, TFPI2, SELP, TSPAN8, NINJ1, SLC32A1, EOMES, CD72, IGFBP6, KCNN3, ICAM2, CEMIP, ESM1, ROBO4, THY1, RGS1, AKR1C3, EPB41L3, IL1R1, PDLIM3, REL, ERRFI1, KIF11, DEFB4A, FILIP1L, HERPUD1, H2AC14, IRF8, ENG, CPE, COL6A1, SPRY4, S100B, NEDD4L, KLC3, CST7, SULT2B1, PALLD, COL5A2, ATP6V0D2, NID2, CD79A, PDE3A, MMP14, CD83, MYOF, ANGPTL7, TUBB2A, KIF15, GATA3, SCIN, INSIG1, FXYD6, SEMA3G, OLFM2, S100P, KLK7, KRT6A, TPSAB1, PMEPA1, DMKN, KRTAP13-2, TASL, LRRC26, SLC16A10, SLC43A2, PTGES, C1QB, CD3G, MARCO, CCL3, RBP7, RAI14, SLURP2, ELN, GPR84, MZB1, IGSF3, FHL2, SYNPO2, IL1A, RASGRP3, TRPM1, GJA5, H3C2, CDKN3, KRT17, PLPP3, IGFBP7, NPDC1, HLA-DMB, CAMK2N1, ITGA6, KRT6B, POLR1F, C19orf33, CDH6, LRTM3, CRIP1, S100A7A, CLMP, PCLAF, INHBA, KIAA0040, MMP13, DLGAP5, MYO1B, NOSTRIN, TNFAIP6, CREG1, RHEX, GCSAML, EPCAM, CLDN5, LMO7, PECAM1, NPPC, CYGB, PLXDC1, MMRN1, HMGN2, SOX2, IL20, SPRR1B, PCDH9, NRG1, SEMA4A, CXCL1, GTSE1, NCAPG, PCDH18, SOD2, SLC39A14, LAMP5, LIF, CYTIP, SNAI2, COXFA4L3, GUCY1A1, MGLL, FYB1, FGFBP2, SMAD1, TMEM45A, SDC1, CCL20, LMCD1, GJA4, CDCA3, HCAR2, DUSP2, CLEC4A, HIF1A, UCHL1, CCL21, PARM1, RAB31, C5AR1, HES4, ETS2, CAVIN2, TRIM29, SCG5, HLA-DRB5, CYYR1, GPC3, SPC25, ANKRD22, CRABP2, MMP2, RBP1, PI16, NCKAP5, CCR7, LIMS2, PLSCR4, KIF2C, CDH5, MRC2, S100A6, KRT18, SERPINB1, VEPH1, DLL4, CALCRL, SERPINF1, DNAJB4, CALD1, PGF, PTGIS, LOXL1, IRF6, SNORC, NFKBIA, APOBEC3A, CILP, CLEC11A, CD300E, KITLG, TMSB4X, HMCN1, PDPN, KCTD12, RUFY4, LAPTM5, IGFBP3, PAM, KRT1, C2CD4B, ADAMTS2, AOAH, CLEC4E, SAA1, CAV1, MAFB, ENPP1, SRGN, PEG10, ZBED2, PLAC8, CKB, DAPL1, CHCHD6, CCL13, TFEC, TMEM47, EBI3, BTG2, ALKAL2, LILRA4, NR2F1, LDLR, VIM, MYH11, KRT15, HPGDS, TMIGD3, DSG3, DERL3, F10, ITGA7, RGS2, GPRC5A, SERPINB3, BCL2A1, KDR, IRAG1, COL16A1, TPSB2, CAVIN3, DIRAS3, SELL, DNAJB1, FLNB, FGF7, FGF2, SLAMF7, PENK, PGM2L1, MUSTN1, PLCXD3, BAG3, ITM2A, VEGFC, CLEC5A, GM2A, CXCR4, MT1X, SPRY1, CCL26, LDB2, ISG15, IGF2, FXYD3, SEMA6B, PTPRB, BGN, MME, HSPB8, LTB, VIPR2, GLIPR1, CTSC, ZG16B, S100A10, DAB2, IRF7, CADM3, PCDH7, ECM1, GPR34, C11orf96, CYTL1, ACVRL1, CPXM2, CLIC2, IFI27, MT2A, TUBB4A, KLK5, SFRP2, HAS2, NUF2, DMXL2, OLFML2B, NOTCH3, KLRB1, PDZK1IP1, COL6A2, GUCY1B1, LYZ, CCDC3, ABCC9, IRF4, RASD1, RHOB, ADCY4, TCF4, IL2RA, JSRP1, CLDN4, SLC2A3, FUCA1, RAPGEF5, SCARA5, CHMP1B, JUN, PTP4A3, SPIB, ANXA2, TFF3, DKK1, LILRB1, MYRIP, LILRB2, MAST4, HLA-DOB, TNFRSF18, CREB5, IGF1, CTSG, MPEG1, GDF15, PRG4, MAL, CXCL2, JAM2, TNFSF14, COL1A1, CXCL10, GZMB, SPON1, VASN, AIF1, NUSAP1, ACE, NCF4, EGFLAM, NUAK1, AOC3, MB, EREG, KLK10, HLA-DQA1, MMP7, TBC1D4, CST3, PTPRC, MPZ, CD53, SLC6A6, ITIH5, FAM25A, SLC7A8, TYR, AQP5, CKS1B, ADAMTS6, TNFSF13B, ACAN, HSPG2, ABI3BP, EGR4, PPP1R14A, RHOV, PALM2AKAP2, TPX2, WFDC1, OLFM1, MEOX1, PLCB4, EFEMP2, DIPK2B, CD200, PMAIP1, DSC2, TPPP3, MAL2, PLK2, ARC, ITGB8, RIN2, GBP2, C1orf54, CD300A, CTSH, CXCR6, TEK, TXNIP, RAMP2, CRABP1, STMN1, NDC80, IL23A, SSTR2, CP, IFI44L, PRELP, LAMC2, GPX3, PIP, GPM6B, SCT, RAMP3, PCSK1, HLA-DPB1, DDIT3, SLC2A1, SPINK1, VMO1, NHERF2, ID4, ACKR4, FILIP1, SLC16A6, TWIST1, PLAT, ARL4D, ATP1B1, DSC3, LILRB3, MALL, PRSS23, GLIS3, IL4I1, PKP1, NEGR1, B3GNT5, HCK, APELA, EN1, ITGA5, CLIC3, TAMALIN, CSF2RB, WNT5A, KIF23, GPAT3, ITGAX, XAF1, TPM1, TCHH, DCN, SAT1, CCND2, LRRC15, THBS4, KIF4A, FAM13C, RNASE1, EMP3, ADGRL4, IFIT1, TNFRSF1B, TNFRSF9, SOX4, PCDH17, TRAF1, NCF2, PTN, STAB1, MMP3, IL21, IGFBP5, LRG1, CLEC14A, SPINK6, DEPP1, GSTP1, TCN1, EFNB2, ISG20, PKIB, HSD11B1, CCDC71L, KRT75, KRT8, PAPPA, CENPA, ADGRE2, FMO3, COL12A1, TXN, SEMA3B, CIITA, SH3BP5, TP63, PRRX2, PDK4, GJA1, OLFML3, CD1E, LDLRAD4, XBP1, UPP1, NCF1, OSR2, DST, TFRC, RASSF4, MSX1, COL4A1, TBX3, ITPKC, PBK, PPP1R1B, SSPN
Column: 41467_2023_43980_MOESM4_ESM.xlsx-Figure_1-Figure_1d
Caption: Source Data

Genes (526): TUBA1A, HERPUD1, IGFBP5, IL6ST, CCNA2, NFKB1, S100A11, ISG20, POSTN, H3C4, H2AJ, SQSTM1, GBP4, S100A13, IQGAP3, TNFAIP3, ZC3H13, DRAM1, LGALS3BP, STMN1, DSTYK, NSG1, RACGAP1, MAD2L1, COL1A2, SMC4, CD83, HMGB1, RELB, RASSF4, EIF2AK2, KPNA2, IL32, TPM4, PPP1R15A, LMNB1, MXD3, KIT, GCNT2, TUBA1B, TAGLN2, MT2A, RRM1, TROAP, SMC2, CENPA, GPNMB, MYL6, LDHA, ABL2, ANP32E, TTK, TK1, TNFAIP2, MKI67, NUDT1, IGFBP7, AIM2, IFIT1, PMAIP1, FCRLA, ATP1A1, TAP1, CENPS, CENPU, NDC80, IFITM1, LIG1, AURKB, JPT1, CENPM, MAGED2, B2M, DEK, PARP14, FTH1, UPP1, SORBS2, JUN, SDF2L1, AEBP1, FLNA, TMSB10, HMGB3, H3C2, TUBB3, BTG1, DEPP1, APOL6, FABP5, CCNB1, CENPF, IFI27, CXCL10, MYC, TOP2A, CRYAB, RFC2, NRP2, PSMB9, MCL1, MYBL2, BIRC3, ECM1, S100A6, HLA-C, SPC24, CD109, CD9, ZC3HAV1, GSN, HSPB1, PHACTR1, GTSE1, PLAT, HLA-DRA, C11orf96, CXCL1, PCLAF, NR2F2, SLC3A2, EPSTI1, MCAM, HSPA1B, GAS7, H1-4, FN1, TUBB4B, IFIT3, ECT2, PSME2, KNL1, TMEM106C, TTF2, H2AZ1, H2AC11, DCD, PSRC1, KIF11, MARCKS, PLAAT4, CXCL11, IL18BP, EMP1, ATAD2, DTX3L, SGO1, PLP2, CCND1, FMN1, ISG15, H1-2, IRS2, TNFAIP8, H2AZ2, DUSP4, CITED1, ZEB2, CHAF1A, PSMB8, APOD, TNFRSF12A, SAT1, RIPK2, NAMPT, CDH3, TMPO, CXCL9, ARL6IP1, UBE2L6, SKA3, BIRC5, ITGB1, CDH19, LMNA, IFITM3, ANXA1, ZNF267, IGSF3, TSC22D1, PCNA, CLSPN, GSTP1, FAM111B, CENPH, OASL, CTSK, KIF2C, DCT, HSPH1, SPON2, HSPA8, SGO2, SPTBN1, MCM5, GMNN, ACTB, CEP55, S100B, KLF2, IFI35, CTSS, DDIT3, TIMP3, LAP3, HSP90AA1, S100A1, FOXM1, CKAP2, LRPAP1, CAVIN3, IRF7, IFI44, DUSP10, CKS2, IFIT2, HLA-A, SPC25, ESCO2, DBF4, CIT, DEPDC1, ZNF106, CALM2, DTYMK, BUB3, DTL, MYLIP, TUBB2B, ARID5B, GPM6B, SOX4, CDCA8, MCM7, BST2, SNAI2, SAMD9L, KIF18A, DNMT1, SKA2, LMNB2, FDCSP, FOSB, XBP1, NFKBIZ, CCL4, TIMP1, KLF4, CDC20, ITGB8, HSPA1A, LYST, GINS2, SAMD9, HRK, DNAJB1, CENPK, A2M, PLEKHA5, PIMREG, CD47, CDC45, PAX3, PTMS, CXCL2, BCAN, CCDC34, OAS3, MIA, TYMS, ARL4A, LMO7, G0S2, NNMT, HELLS, CALD1, PRELP, NR4A1, AP1S2, DUT, TNFSF13B, ADGRG1, PDLIM4, MYO10, ETV7, PRR11, TFAP2A, MT-ND1, CLEC2B, CIMAP1B, DIAPH3, TRIM56, BRCA1, NES, CXCL3, JUND, ATP2B4, PLK1, CEBPD, MND1, PFN1, UBD, GGH, NR4A2, CDC25B, C12orf75, JUNB, UBE2T, GAPDH, KLF9, IRF1, FOS, NUF2, FRMD4A, REL, HMGB2, PMEL, KIF4A, ICAM1, CCN3, XAF1, GBP2, PRC1, PNRC1, NCAPG, PGM2L1, E2F1, SLFN5, CCNB2, S100A4, KLF6, SP110, IER5, PTTG1, CAV1, PLEC, FKBP1A, HMMR, TUBB, RND3, ORC6, MBP, NFKBIA, UBE2C, H4C3, RAD51AP1, P2RX7, EZH2, NASP, GBP1, MT-ND5, CBR3, CAMK2N1, HJURP, TSC22D3, H1-1, NUCKS1, TAPBP, PHF19, S100A3, RGS20, HSPA5, CEP170, CHEK1, ZFP36, PARP9, SOCS3, BCL2A1, AHR, CXCL8, ADAMTS1, ZFP36L1, VAMP5, NCAPH, CLIC1, RHOBTB3, BRCA2, SHCBP1, MFGE8, PLXNC1, HERC5, INPP4B, RPA3, RRM2, CENPE, IFI6, MYO5A, DLGAP5, H2AX, CCL5, H2AC20, TMX4, HSP90B1, TUBA1C, GPR143, CA14, ZNFX1, RDX, DNAJC9, SEMA6A, SNX10, CARHSP1, LGALS3, SQLE, MLANA, HSPA6, MCM3, ERBB3, CADM1, IFIH1, WARS1, CCL3, IL7R, RAB13, EDNRB, STAT1, AURKA, LGALS1, IRF4, UBE2S, BAALC, UBC, RNF213, BTG2, HMGN2, RFC3, RANGAP1, HLA-F, DHFR, PAG1, GADD45B, SOD2, CENPW, RCAN1, TUBB2A, CDCA3, IFI44L, DNAJA1, CKS1B, TMEM140, SOX10, CCDC71L, KIF23, OAS1, KIFC1, CAPG, DST, NCAPD2, APOC1, GSTO1, PRNP, CD74, IFRD1, ZFP36L2, IFI16, MITF, PBK, HLA-E, MPZ, PCDH7, IER2, C1R, IER5L, FSTL3, PPFIBP1, FXYD3, ANXA2, CCNL1, CDKN2C, TYMP, NCOA7, CDK1, APOE, MX1, KIF20B, ASPM, TMSB4X, NINJ1, TACC3, SGCD, MFSD12, KIF14, BATF3, IER3, CALR, SLC20A1, CENPN, PLP1, NEK2, MCM4, ATF3, S100A10, SGK1, RAD21, TPX2, ENTHD1, RHOB, PDLIM3, SERPINE2, CEBPB, CKAP2L, NUSAP1, TRIB2, PLSCR1, MT-ND2, DUSP1, ARHGAP11A, HLA-B, VMP1, RGS1, NFIA, TUBG1, SRGN, KDM5B, CDKN3, OAS2, HAPLN3, C1S, ANLN, EMP3, PHLDA1, BUB1, H1-5, PKMYT1, FANCI, AHNAK
Column: 41467_2023_43980_MOESM4_ESM.xlsx-Figure_3-Figure_3b_left
Caption: Source Data

Genes (1079): BRCA2, TYROBP, SPRY2, LIMS1, SSR4, GAS6, APOE, ARRDC3, APP, CLEC2B, NFATC1, ZFYVE16, PCLAF, FKBP5, PTGDS, NRIP1, DSTN, DLC1, RPS27L, MIF, CCR4, RNASE6, MGP, OSBPL1A, DGKH, DNMT1, IFI6, PHPT1, JUN, LDLR, RAD51C, FCGR2B, CXCL2, CD79B, BIRC5, XAF1, RUBCNL, POLR1F, SYNGR1, GAPT, CEP170, LMCD1, CCDC167, INPP5F, TNFRSF9, IL17A, ITM2A, RPS18, P2RY14, MGST3, SMIM14, NR4A1, GADD45G, ITGAX, BARD1, CCND1, MT1E, PTCH2, CALM3, TIAM1, CCNG2, MAP3K8, BLNK, RASSF6, SLAMF7, HLA-DPA1, HMGB1, ZC3H12C, NR2F2, CCL2, RAB31, C11orf96, SDCBP, DYNLL1, SPTBN1, GTSE1, GAS7, HDGF, HIPK2, IRF4, ATP5MC3, MCAM, IL22, TAGAP, CRIP2, HSP90B1, CST3, S100A4, NFKBID, LAMTOR2, PCNT, FOSB, DAPP1, CCDC50, REL, PNOC, TKT, DST, KIT, SSPN, SNCA, SELE, STMN1, GAPDH, HLA-DRB1, TSPYL2, HLA-DQA1, HLA-DQB1, EIF3L, LY6E, KLRC3, PTMS, AP1S2, UCP2, TNFRSF18, JAML, CEBPB, TCEAL4, SESN3, H2BC15, GZMB, FN1, GLUL, MAD2L1, IRS2, LY9, SATB1, TNFRSF13C, DUSP2, CENPF, COL18A1, ANKRD37, NNMT, PMCH, MYADM, PLAC8, SLAMF1, PGAM1, STIL, SMC6, HACD1, ZEB2, RGCC, ANTXR2, CD300A, MAL, CD86, PDK4, KPNA2, LGALS1, RND3, ASPM, TLE1, MKI67, CTLA4, RAMP2, KLRB1, GZMH, C12orf75, IKZF2, NRP1, CKS2, NSRP1, CEBPD, PTTG1IP, IGFLR1, ORAI2, ALG8, TNFSF10, TSHZ2, TYMP, CD109, TXK, ZFHX3, RBPJ, CD160, MCM6, CLIC3, COBLL1, SOCS1, SH3YL1, S100A11, UHRF1, MT-CO3, ZNRF1, TPX2, IRAG2, ARL5B, KLRG1, BEX3, PLEK, FXYD2, CH25H, S100A14, IFITM3, MS4A6A, FXYD7, PTP4A3, CLPTM1L, TNFAIP3, LIG1, COXFA4L3, POU2F2, BLK, DDIT3, CD22, SMC2, FASLG, LAYN, MCM5, NTRK2, RACGAP1, H2AX, RDX, PMP22, SNX9, PPIF, TNFRSF25, EIF4A3, CHMP1B, TIPARP, FAM111B, CD200, EMP1, FXYD3, FTH1, CYRIA, DLL1, CCR7, LDLRAD4, SLC35E3, COL1A1, GZMK, MS4A1, UBE2T, VPREB3, PALMD, SPAG4, CCL3, MT-ND1, IFITM2, CXCL13, LYPD3, KLRC1, CXCL1, ATP1B3, MT-CYB, EGR3, MT-ND2, DAAM1, ADAMTS1, FAM3C, TOX2, WDR74, KIFC1, RHOB, LRRC32, TRIB1, MEF2C, PCNA, CAPG, FGFBP2, CNKSR3, SERPINE1, FABP5, PAICS, MYBL1, ARHGAP24, PPA1, CD69, SPARC, NCAPG2, LPAR6, JSRP1, MX1, IER5L, ZDBF2, FURIN, SPINK2, JUNB, COTL1, ISG15, CSF1, HSH2D, ADRB2, DDAH2, ADGRG3, ARMH1, GZMA, BHLHE41, WEE1, RAB9A, TIMP3, MZB1, TBC1D4, ELL2, KNOP1, HSPE1, CSF2, NETO2, TAMALIN, C2CD4B, GGCT, HSPD1, CD8A, TSPO, NFIL3, AREG, LTBR, NFKBIZ, TAGLN, IL32, TXNIP, OASL, IL6R, ANXA5, ATF3, PIM2, FANK1, ZBTB16, SIRPG, SAP30, ATP1B1, TUBA1C, EPAS1, NR4A2, RPS8, CENPX, GINS2, CDK4, ICAM1, ATF5, LMO2, RASSF8, GOLIM4, CD19, KIF20B, KLRD1, S1PR1, HLA-DOB, CCSAP, TMPO, H2BC18, CD40LG, MAST4, CTSZ, RP9, ASAH1, AHR, SWAP70, STAG3, MYDGF, XCL1, PRDX1, HSPA2, DTL, MXI1, TEX9, RHOQ, SPRY1, LMO4, KRT86, TRIB2, FCRL6, YWHAH, SH2D1B, GEM, STRBP, S100A9, RPLP1, SCX, TNIP3, CXXC5, ENO1, TNFRSF1B, FBXO32, CCN2, FAM184A, TXNDC5, RPS17, RPN2, POLD3, SDC1, MACROH2A1, ATAD2, IL2RA, IFIT2, HSPA1B, RORA, PHACTR1, GRN, B3GNT7, DEPP1, SOD2, CCDC141, PDE4D, NMB, EGR2, SRGAP3, EBF1, SH2D1A, MYO6, TRMT6, CENPM, KDM6B, TP53INP1, CD59, CRIP1, MFSD12, SEC11C, TUBA1B, SESN1, ATP1A1, CENPH, RGS16, ITGA4, IFIH1, LY75, ZBTB10, HLF, PGM2L1, GSTP1, PLEC, SPECC1, KRT81, CKS1B, PECAM1, RAMP3, CD7, HMOX1, CRTAM, ACKR1, HSPA6, HMGA1, TNFSF4, TPM4, RAC1, CD63, ADGRG1, STING1, EZH2, PAX5, NEU1, TUBA4A, RANBP1, SLC25A5, GPR18, GNA15, RILPL2, FCRL5, MAGEH1, ACTA2, QPRT, ZNF593, TRAT1, SYK, AQP3, CD74, DEK, UBE2S, CXCR3, CAVIN1, ACTN1, NINJ1, NDC80, CTSB, NUPR1, BASP1, DTHD1, TNFAIP2, SEPTIN11, EZR, CDCA7, SOX4, HAVCR2, TALDO1, MND1, H4C3, ASCL2, IDH2, ITGA6, HLA-DQA2, CARD16, KLF2, BAG3, GPR155, SMC4, NME1, ITGB1, DUSP4, GNLY, MCM7, HSPA1A, FCGR3A, MAF, SMS, FEN1, ITM2C, SPATS2L, GBP5, ANXA2, CCL20, PDLIM3, GIMAP4, ANP32E, ID3, CD55, CRTAP, ITGAM, CLCN7, HVCN1, COXFA4L2, BRCA1, STAT1, DNPH1, RAMP1, HERC5, IL1R1, PDE3B, SEMA7A, SAC3D1, TMEM14C, PIM1, MT1M, FEZ1, APOBEC3G, PDCD1, CTNNAL1, XCL2, TPM1, IL10, KLF4, BATF, IL7R, OTUD1, UBE2J1, TPI1, AHNAK, ID2, NUCB2, APLP2, PMAIP1, CDK1, RTKN2, CCND2, HSP90AB1, TUBB, CTNNB1, JARID2, CIITA, VMP1, GLIPR1, ACTG1, ORC6, MARCKS, TNFSF8, CALD1, SPIB, SAT1, ICA1, GLRX, CDCA8, GPR65, TYMS, LYN, KLRF1, PRKDC, AURKA, TIGIT, HSPH1, UGCG, PLIN2, NDUFC2, GIMAP7, BCL2L11, UACA, DUSP6, MT1G, MRPL51, S100A6, CAVIN3, FOXM1, HLA-DOA, CCR8, HLA-DRA, FNIP2, SGK1, ANKRD28, JMY, MT-ND4, CKAP2L, CYSLTR1, THBS1, TMEM147, NR4A3, IGFL2, TROAP, ZFP36, ATP13A3, TCL1A, NCAM1, RALGPS2, H2AC15, PKHD1L1, CD40, HSPA5, IKZF4, CD80, ATAD5, ZNF267, BANK1, MT-CO1, CEP15, ADAM28, LYST, RIPK2, FCER2, C1orf21, SOCS3, PIK3AP1, SQSTM1, CD38, MFHAS1, RRBP1, DNAJC9, FKBP1A, PFKFB3, LEF1, ENC1, KIF14, HSPB1, BSG, CALU, HSP90AA1, SAMHD1, BCL11A, XBP1, USP1, H2BC9, METTL8, ZWINT, IL4I1, PLK2, CCL4L2, SLC1A4, TTN, KLRC2, IRF8, MT-ND4L, ADIRF, NDFIP2, METRNL, NSUN6, MRPS24, COL4A2, S100A13, H2AZ1, H2AC8, GNG7, ZFP36L1, GNG4, POU3F1, LMNA, MARCKSL1, CEP55, DUSP1, ICOS, NKG7, EGFL7, NRP2, PTPRM, CDK14, TLR10, FCER1G, CHN1, IFI30, NFKBIA, IFI16, GPR183, CBFA2T3, NPDC1, DERL3, KDM5B, CMC1, SDC4, HLA-DPB1, HMGN2, ZFAND5, HOPX, BACE2, S100A2, IFI27, CHI3L2, CCL5, CCR6, PRF1, MYBL2, RBBP8, CDCA2, HSPG2, ACTB, CCDC80, PAG1, PPP1R14B, VEGFA, FOXP3, MT2A, NEB, PRSS23, VCAM1, RASGEF1B, S1PR5, NINJ2, CD82, RAD51AP1, TCF7, MT-CO2, PFN1, SMIM3, IL18RAP, S100A16, IL12RB2, ARL6IP1, CDK6, TRAF1, HMGB2, VDR, GFOD1, CCL4, N4BP2, DDIT4, CTSH, HES4, IRF1, IFI44L, LTC4S, H1-4, KNL1, TNFRSF13B, CCN1, MXRA7, MYC, SDF2L1, DCD, E2F7, FGR, NUDT1, TM4SF1, RASD1, FOXC1, HOXA5, CDC6, IL6ST, TNFSF9, LST1, ARL4A, SLC2A3, PDIA6, ETS2, PTGER2, ANKRD26, HELLS, SERPINB6, IL1R2, CDCA7L, SFN, PHF19, BCL7A, ADAM19, NME2, ALOX5, LAPTM4A, AKR1C3, LIMA1, FKBP11, SNX10, SLA, PRC1, FCRLA, ANXA1, POU2AF1, LAG3, TOP2A, IFNG, LTB, MT-ND5, TMEM106C, HLA-DMA, CD8B, THBD, CD79A, CYBB, NICOL1, SERPING1, GJA1, DCT, FILIP1L, SRM, HLA-DRB5, ID1, LRPAP1, TMT1A, BCL6, HJURP, TCF4, PDCL3, TNFSF14, H2AJ, TASL, PERP, HMGB3, GRAMD1B, F5, PPM1K, SGO1, PMEPA1, HES1, RRM2, TXN, STAM, CST7, MT1F, H2AC11, S100A1, GSN, KIR3DL2, AP3M2, CCDC88A, PHACTR2, SMC3, CDT1, IL17F, LAIR2, FMN1, KLF6, ZC3H12D, H2AC6, CHCHD10, MTSS1, SPON2, PRXL2A, TTC3, SEC14L1, ENTPD1, CENPW, MCM3, TNF, CLIC4, CHKA, TOX, FGL2, UBE2C, TESC, CBX5, CD4, DUSP5, E2F1, A2M, CITED2, SCN1B, PIM3, H3C4, KRT14, CDKN1A, CXCR5, ATOX1, ENAH, ZC2HC1A, GPR171, NPC2, PTPN13, SLC5A3, DBI, GBP2, CD27, C1orf162, IKZF3, CLU, TMSB10, CNN3, TACC3, GADD45B, CARHSP1, RRM1, GRK3, LMNB1, SNRPC, HM13, IL2RB, EPSTI1, PSAP, SEMA4A, IFNGR2, NUSAP1, PLSCR1, JCHAIN, MATK, SH3BP5, SPARCL1, TIMP1, MDM2, FAM177A1, CRADD, ACP5, EOMES, CD24, TUBA1A, MYO5A, SLC3A2, BIRC3, FCRL2, SMC1A, YBX3, HLA-DMB, CLSPN, CCDC34, IL6, LDHA, FOS, CORO1B, KLF10, CD84, WDFY4, IER2, C1QBP, DHFR, CHEK1, BTLA, SERPINB9, SLC16A1, ANKRD33B, VIM, ANP32B, PRMT9, SCML1, IGFBP7, PKIG, S100A10, ODC1, CENPA, NAMPT, BMP2, ZBTB32, TMIGD2, NCOA7, IL13RA1, LY86, RASGRP3, SC5D, ARHGAP5, TOB1, GCNT1, CTSW, H1-2, TRAF4, DTYMK, NFIB, GNG12, LGALS3, CDC45, KIF11, CTNND1, CMTM8, PTGR1, PNP, CTTN, TJP1, LOC102723407, FRMD4B, GSTO1, PHLDA1, FES, H1-3, LAT2, CYGB, SYNGR2, BCL2A1, TNFRSF17, SELL, MAFF, FCGRT, ARID5B, KRT17, PDLIM1, TUBB2A, PALM2AKAP2, ZNF331, LIF, CKAP2, HHEX, EGR1, FTL, EFNA1, FANCI, MCM4, CCL3L1, ADCY4, IGFBP4, PPIA, BRI3, IPCEF1, DUT, MT1X, AFF3, EDN1, ETV1, COPRS, BTG2, RPLP0, CREM, CD9, CXCL3, ARL2, CXCR6, PELI1, CPNE5, CENPU, ESF1, CD70, PKM, H2AC20, KLRK1, RGS1, RAB11FIP1, G0S2, NENF, HPGD, BHLHE40, TMSB4X, GATA3, TSC22D1, SRGN, CD83, PRDX4, RGS2, PKIA, GADD45A, THADA, H1-10, KIR2DL4, TCEAL9, PIK3R3, NCR3, NRARP, S100A8, NASP, CXCL8, RAB13, CCT5, NELL2, CD81, TNFSF11, AURKB, CD177, VAT1, PRDM1, CSRP2, CSTB, FCRL1, GK, ARL3, CCL14, NR3C1, ALOX5AP, CENPN, GBP4, PTTG1, IER3, DNAJB4, DNAJB1, KYNU, EAF2, TNFRSF4, NFIA, SELENOM, CAV2, TIFA, CTSC, CAV1
Column: 41467_2023_43980_MOESM4_ESM.xlsx-Figure_5-Figure_5b
Caption: Source Data

Paper: PMC10709603 (part 1 of 3)
